Paper: PMC12721125 (part 75 of 164)
Source: Rummagene, which extracts columns of genes from supplementary tables. Genes are given as human symbols even where the study used another organism, and not in the table's order.

Column: peerj-13-20467-s006.xlsx-c5_go_v2023_2_Hs_symbols-Unnamed_207
Genes (815): PGR, EIF4E, IL6, GOT2, EPHB2, RETN, CRLF3, ITGA5, E2F6, KCTD13, TINF2, LEO1, VEGFA, EMILIN1, FGF1, CASP8, NUCLEOLIN, MT-CO2, PDGFD, RBMS3, SRC, PCLAF, HNF4A, DUSP22, CDK3, GCNT3, DRD4, GRHL2, GJC3, FLG2, GFI1, TAF11L2, CLTCL1, PDE5A, NRSN2, LMNTD1, BMP1, DTX3L, DPCD, NMI, RAB38, SCARB2, DCUN1D3, PCDHB3, TRAF3IP2, IL15RA, CXXC5, H3-3A, PPP3CA, UGT1A4, WNT11, CHRM1, SPAG5, SH3BP1, RAB3GAP1, PSEN1, LRIG2, KCNA2, CLEC6A, DGAT2, KIFC1, MYRIP, SEMA6D, EIF2S3, TYROBP, BMP4, MAPK3, G6PC2, MIB2, FAM107A, GSK3B, TRMO, LRRK2, PRKAB2, NEK9, GCDH, MEOX1, CAMK2B, VAMP2, CDC42EP4, TCP1, RETREG3, DTX3, INTS7, PARD6B, GPR52, PLA2G1B, DBI, SESN3, OR1D4, SEC11A, SLC30A1, CDH23, CDKL3, TRPM8, VPS16, NRP1, KCNMB1, UGCG, SBDS, FLNA, LGALS1, RAC1, KCNN2, TUBG2, NEUROD2, SNED1, INF2, MYO7A, PTPRD, FKBP1B, NPSR1, CNOT6L, RPS21, THBS1, SMARCD3, DCAF13, HSD17B6, SLC17A6, PML, DCDC2B, CCR7, KIF18A, IL2, MSTN, LCT, UBE2I, CSF1, CARTPT, LIG4, DTX4, EFNA5, HEYL, ROBO1, TGFB1, FCRL3, CNGA3, SIN3A, NECTIN1, GABRA3, DAB2, PTPRJ, MICAL1, TTC9, MEGF9, CD300A, CRHR1, CBX2, FOXA1, NBN, TSKU, FURIN, SELENOK, CD200R1, SDK1, ENKUR, FOXC2, FBXL4, STAU2, PHB1, DAZ2, SLC6A2, CFL1, USP36, STING1, FTMT, P3H4, NCK1, FEZF1, SCD, CDK1, CHMP2A, SRD5A1, MIB1, LRRC32, GDF5, CD55, NME6, CASK, PHLPP1, CTSD, MME, CNOT1, HOXA4, SYNGAP1, HDAC3, IGF1, FIGNL1, CHMP3, EPHX2, GRAMD1C, CFAP206, PTK2B, FGFR1, RABEPK, PIK3CB, DNASE1L3, RNF181, DNAH7, SPC25, TNFSF13B, RWDD1, HCLS1, MPC2, DUX4, TRAF6, SYT8, NLGN4X, PRR7, GPSM3, SOX2, ENPP2, NRARP, CDON, NDUFC2-KCTD14, UXT, KPNA1, DLL1, RAB8B, SNRPE, ETF1, CILP, CCNJ, SLC35F6, CBR4, GDF15, CYRIB, PSMB11, PRKN, SAXO6, PPBP, SLC10A4, GLMN, CDX4, PIK3R6, DAG1, SEMA3C, SLC15A1, CAT, BRSK2, SFRP1, EEF1A1, FBXO22, PKIG, HUWE1, CBL, UBE2J2, NAPEPLD, KIF18B, SUB1, TRPM4, COX5A, DYNC1H1, CENPA, FRMD6, NCOR2, TNF, CCL26, C10orf71, NPM1, FBXL19, SYT7, TMC2, GP1BA, FEZ2, MMP15, GZMB, SFRP2, FOXI1, ITGA2B, DLL4, CAPN9, TRPV2, VEGFD, KREMEN1, FLT3LG, IL23A, RECQL, SEMG1, PLIN5, KIF2A, SLC8A3, INIP, DOCK2, ZFP36L1, TAF3, SCARB1, CEACAM7, STXBP4, KLHL15, MED1, PIRT, VSIG4, MINK1, EGLN2, DTNBP1, KLK7, PRMT5, SLC9A1, ORM2, KLRK1, TF, PPP2CA, TLR4, NRIP1, TBC1D17, TBC1D7, CDKN2C, PIK3CG, HMCN2, CASP4, CSNK1E, BNIP3, HYAL2, BIK, CYP4A11, TMIGD1, HGS, GRINA, SLC46A3, RBBP7, DAO, TIMP4, GLUD1, TRAPPC10, LILRA2, KBTBD13, COPS5, TAF9, CNN2, INAVA, KLHL20, CALML4, OPA1, PLK5, KCNC1, JAGN1, S100A9, RAB5A, ZP4, KCNIP4, NEDD4, CYB561, DIAPH1, SLC12A9, OR2S2, TAOK2, RPL23, LMCD1, CLEC4D, CDK2, ITGA2, TAF1L, P3H3, COL27A1, FLT1, MYL6B, DLX5, CDH26, NKX2-3, GRIN2A, DNAJA3, RDX, CTLA4, C1QTNF1, OR4E2, CBLN1, DNAJB4, GNB2, IKBKE, EMP2, INTS13, DYRK1A, MED8, PLEKHG4, MAG, B4GALNT2, GBP1, UNC13D, CYP24A1, UBE2Q1, PRNP, PTPN1, SYT17, GEMIN6, STAT5B, SPRY2, CT55, FRMD5, USP17L2, RSAD2, DDRGK1, IL10, GPR174, RASAL2, MVD, FBLN5, IFNB1, CTSF, MBD1, DAB2IP, CCND1, GABRE, CYBC1, CCR1, NLRP1, MT1E, DCDC1, ZMIZ1, TP63, RAB5B, RFC2, SLC16A3, CASP8AP2, ENO2, CD300LF, SLC16A6, HOXB7, UBE2B, SEPTIN1, SYT5, CARM1, KNL1, GPS2, ESRP2, LEP, PPP3R1, RBPJ, MFSD2A, SLC8A2, PARP1, PLK1, NF2, CDK5RAP3, LEF1, ZAR1, F2RL1, FZD1, DDX42, EGFR, DBN1, SLC23A2, NUSAP1, MAP3K7, CR1, GCN1, PAFAH1B1, CNTROB, CYB5R2, SEPTIN6, KLF10, WNT2B, MEF2C, HLA-G, BEST3, TFPI, ZDHHC11B, SYNJ1, PCSK9, SNX15, RPL35, PDE6G, MMP9, GATA1, FGF9, USP51, PTCH1, ESR1, TUBA1A, CCNB1, ZBTB7B, ZC3H12A, CRLS1, GRIA1, EPHA4, SVIP, DRC1, ITGB1BP1, CLCA2, MPDZ, IFNA21, MEFV, SESN2, HSD11B2, UBE2V1, IBTK, OSR2, TRAPPC9, BSN, FZD3, JARID2, FOXP3, NOS3, FGR, NSUN4, WT1, CLSTN2, PCK2, SKI, RYR2, PTAFR, SCNN1B, SNCA, IMMP1L, FCER1G, SEPTIN7, RIPOR2, CRPPA, COL8A1, NOS1AP, RP1, RB1, PRDM16, FOS, EXOC8, SCAMP3, CSRP3, GRIA4, CIB1, IGF1R, NFE2L2, DHX9, TH, RICTOR, JUP, CCDC68, CTNNA2, SHFL, WFS1, PIK3CD, SLC12A2, HLA-F, NPHS1, IL12RB2, GORASP1, OPN1LW, PGRMC2, PAQR7, DVL2, PRKACA, CD320, RASL11B, CNGA2, H4C12, GLRX, ZP1, TUBA1C, SEMA3D, POLR2E, GUCY2D, MAPK13, POU3F2, FUT7, TGFB3, OR51E2, CXCL10, GRIN3B, PPP4R3C, EHD1, KCNJ11, IFT22, EFNA1, TIPRL, OR2T34, TPR, CDCA8, RTN4R, ESX1, WIF1, NR2E1, NLRC4, HES1, PRPSAP1, CTSL, ITGA4, DLX1, RAPGEF2, CGB3, MTLN, SRP68, TYR, FLRT3, BLVRA, PLCD1, GMFB, PABPC4, NMNAT3, INTS8, NR1H2, KIFC3, HERC6, LDB1, SYAP1, GREM1, MEAF6, RIF1, CD36, UBXN2B, WBP2, PER1, SLC6A13, SH2D3C, ITCH, XRCC1, HCK, IGF2, CDK5, SMO, NTF3, SLC25A12, MCAT, RBM15, UCN, GAK, SLC16A1, DKK1, DCTN1, TARDBP, GNG4, MAP3K20, DTNB, SYT4, EXOC2, STK11, HS6ST1, TBC1D2B, CHD3, CTSS, ITSN1, TRIM67, HMSD, IMPACT, PDZK1, DENND10, KCNJ8, PPP4R2, NFATC2, LMAN1, SLC6A11, GATA6, HOXA6, TOMM20, ERCC1, TESC, SAR1A, RHBDF2, PINK1, VRK1, ZNF219, PMVK, IL17A, HRG, S100B, POU4F3, SELENON, ROCK1, DHDDS, CNKSR3, HMOX1, VPS37B, INSIG1, KRT16, PTH, IAPP, JAKMIP1, STXBP2, SMARCA4, CACNB1, SIX4, CCL5, PTTG1IP, MIA3, SPTBN1, ELF4, EMILIN2, IL20RB, GALNTL5, TET2, HSPG2, CXCL8, MEF2D, PCCB, DMAC2, GABRD, IDH2, PPP1R14A, EIF3B, FOXE3, RXRB, PIK3C3, CARD10, EIF3H, SYT10, GSDME, SLC30A10, PIP5K1B, TWIST1, SLC30A8, RPN1, RIPK3, TACC3, CPTP, KCNA5, CCL19, PKIA, SIRT1, ENY2, RAB26, DUSP19, THY1, KDF1, SGSM3, PHF20L1, ITPKC, NDEL1, CLTB, SPINK5, KCNA4, CD24, ERCC6, EPAS1, SPHK2, MYD88, BAG3, TPTE2, CDKAL1, FBXO32, MAPT, CCDC13, THG1L, MAP1LC3B, ENAM, WNT5A, SPC24, PALM, HTR1B, FLNC, SMAD4, NOC4L, GRK3, GSN, AMT, XG, KIF25, PACSIN2, RHOA, CLN3, ATP10D, CCAR2, CEBPB, CBX8, IRF7, HLA-DRB1, KCNG3, SRF, SLC4A10, UBE2E2, LMOD1, COBL, FAXDC2, CCL17, PPM1B, CYP26B1, HRAS, DSCAM, CRK, GNPTG, PRKDC, LIAS, IRF2, MESP1, CDH5, TGFB2, CHTOP, LCE1E, RGS12, SIRT2, EXOSC8, EIF4G2, MT3, IFT88, DDX20, SLIT2, MEIS1, CSPG5, ZAP70, CETN2, IL18R1, DAPK1, GSC, CEBPA, CXCR3, FKBPL, KIF13B, CLIC4, SLC29A4, SEC22B, NDUFB3, DYSF, ATG14, OOSP2, MPO, NEURL1B, TNFRSF14, LIMK1, MRM3, ATP9B, PERP, FGF20, PGLYRP3, CCDC40, H3C2, DSEL, ST18, ZBTB20

Column: peerj-13-20467-s006.xlsx-c5_go_v2023_2_Hs_symbols-Unnamed_208
Genes (819): DLX6, GREM1, CHMP2B, LMOD2, ITGA3, EPHX2, PLCB1, TMBIM6, FGF16, RPH3AL, PIKFYVE, KDM1A, CD274, LBR, OPN1MW, LMNA, DUSP19, CD27, TNFSF14, IQGAP1, CCL21, CHEK1, NPTN, WTAP, POM121C, CLOCK, FBN1, CRYAB, MECP2, CYP26A1, CNOT7, KIF20A, PCDHB4, IL18, CCL18, MT1F, NOD2, ID3, TUBGCP2, DDX21, PPARGC1A, P4HA1, METRNL, CDK2, UBTFL1, COPS6, KCNC2, SGO1, INSIG2, CTC1, CNN3, DCTN2, JADE1, EP300, SEMA3E, FOSL1, TTC36, TLN1, GH1, GPRASP3, NIM1K, NOX4, RAB8A, SLIT3, RGCC, BTBD9, TRARG1, MMEL1, CASQ1, POLDIP2, NSL1, MT3, YWHAE, HMGCS2, SEMA7A, NOP53, TRAF5, ZAP70, RAB3IL1, GABRG1, FLT4, CDK2AP1, TAF11L3, FEZF2, SH3D19, PRSS57, PLEKHG4B, LIPT1, SLC25A33, CX3CL1, NECTIN3, ZNF236, RABGEF1, NPFFR1, DTYMK, PRKAR1A, GPSM1, RBM15B, GABRA4, TBC1D19, RB1, NRAP, OGG1, CDH8, INTU, WNT2, DCTN1, EDEM1, NTN1, SYT9, PLK2, XRN1, DUSP10, GPD2, HLA-DRB3, IL12B, SGPL1, FLT1, EBI3, CTNNA1, PIK3CG, FAP, FOXC1, TOMM20L, JCAD, PDE6H, KRT2, CTNNA2, DDX3X, BEST4, IL6, RHEX, PLA2G1B, CAPNS1, CDH2, TAF4, SCNN1D, LGR5, PHF20L1, KLC3, NFKB1, OR4F15, SEC22C, RPL35A, RAB5C, PYGO1, PTPN22, NTF4, FGFR2, EXO1, CHRM3, KCNJ8, CBX4, CNOT2, SDK2, CASP1, RHEB, LTB4R2, RUFY3, PTPRZ1, SAR1B, MAGI2, SCP2, TBC1D8, TFPI2, BMP6, PJVK, SLC6A20, PPIL2, MINPP1, UBE2L3, ZP2, MDM2, PCNA, GJD3, LIMK1, ROCK2, MTCP1, TREX1, HOXA7, GRM2, SYT2, EXOSC2, SMYD5, TERF2IP, PDE2A, DHODH, EMP2, DBNL, TULP3, MED10, PIK3AP1, GRIP1, NCAPD2, MSH2, NADK, SIRT6, GP1BB, PRKACA, DCDC2C, SHH, H3-3B, TGFBR1, DNAJA3, SLC17A6, CAV1, FIS1, MR1, GUCA1A, SEC13, STK11, FKBP2, OR4B1, ETFBKMT, KATNA1, SKI, STAT1, MYL9, STMP1, SLC25A22, PHB1, INAVA, FNDC5, NOCT, EIF2AK3, CCNJL, NFIA, CALML5, WAC, HTR2A, COL18A1, GNAI2, CD74, SCFD1, SLC25A13, PPP1R14B, FYN, FBXL5, DERL2, CCDC28B, ATP11A, MAP1LC3C, NTF3, RIGI, DCANP1, GABBR1, DUSP1, RBPJ, TXNIP, TNFRSF21, DCAF5, HGSNAT, NPPA, DAB2IP, CCBE1, GRHL3, CYTH2, VCAM1, DRC7, UCP2, DNAH8, FGF21, FFAR2, PAICS, RNF111, MESP1, HFE, CDX2, MVK, NDUFB4, RECQL4, ZPBP, CYP27B1, PTGES, NCK2, GUCY1A1, DUSP26, GEMIN7, TTLL1, CD3E, SLC47A1, VPS4A, PIAS1, CLEC7A, EPHA5, SYT5, GRID1, ZCCHC17, SOD1, SEMG2, SMARCA2, SLC39A2, REG1A, ELF5, WNT5A, LST1, DYNLT4, GCG, IRF3, HOMER1, DBN1, SLC16A4, RHOH, PDGFRA, SRF, MICALL1, TAOK1, SRD5A2, MTOR, GAMT, EBAG9, FZD9, EGR1, SRRT, UNG, CLU, SYBU, TAF7, METTL3, MAPK1, PLA2G3, KIF3B, TFE3, CBS, NR2F2, NEURL3, ZFYVE1, CCNB1IP1, HMOX2, ITGA4, ESS2, SLC8A3, EIF3C, IFI16, FOXI3, THY1, FMOD, CEACAM8, THTPA, SRP72, SPI1, TIMP3, HSP90AA1, CLSTN3, SYVN1, INHBA, TAOK3, ROBO2, SLC6A12, NSUN5, VPS18, ZNF366, PPP1R35, KLHL2, H3C3, MAPK8, SNX16, DIAPH1, TRPV1, NEUROG1, DTX3L, GGT1, DYNC2H1, DSP, KCNN3, KIT, CASP9, DNASE2, KIF2A, CDS1, JMJD4, PSAP, IL13, SLC17A7, SLC15A2, PI4KB, DLX1, TAFA4, SLC8A1, SLC8B1, PPP3CB, PTPN1, EXOSC9, PPP1R9B, NDNF, CYLD, MARCKS, TBC1D3, CST3, SLIT2, XRCC3, PBK, CDK1, TRIM27, TOR1A, SERPINF2, KCNJ9, PSEN2, WASHC5, FBXO7, IGFBP2, IDO1, RANBP9, EIF4EBP2, VSIR, FXN, TNF, IL20RB, PTPN2, STXBP3, WDR5, PLRG1, HRAS, SH3BP5, IL1B, INTS6, THBS4, IREB2, PPP4R4, UBASH3B, H4C13, FOXA2, SDCBP, BLVRB, C1QTNF12, SLC2A1, NMRK1, ERC1, PLSCR1, MYZAP, RIF1, MAP3K4, GATA2, FLNA, CR2, VPS72, GRN, GFI1B, MET, CTNNB1, PTPRC, IMMP2L, IL1A, FBXO33, CRHR2, ENTPD2, HAP1, TP53, MKKS, CD58, SUPT3H, UGT1A6, LDLR, IL23R, CTSA, NRP1, HTR1B, POU4F2, OVOL1, SNRPF, NDUFS1, SH3BP1, B4GALT1, PKN1, SLC9A1, P2RX2, CLEC4E, CEBPA, CCDC69, COBL, MEOX2, CACNB2, SLC16A7, TTC7A, USP7, IRGM, UBE2J1, ITGB2, PER2, MPP2, HIPK1, IL7R, GPR55, LMOD3, CD300LF, HAAO, KPNA2, HOXA5, EEF1A2, GDF9, LILRA4, ITGA8, FOXP4, NFKBID, RGL1, PHLDA3, GPR18, PCLO, ELANE, GRHL2, MFHAS1, PADI6, MRPL44, FCGR3A, EWSR1, MCOLN1, EID2B, MMP16, SCD5, TNFRSF11A, PRSS22, GATAD1, KCNA3, PRICKLE1, UBE3A, LHX1, RAB3GAP2, FLOT1, DCST1, EFNA5, DGAT2L6, BOK, DMAP1, IL13RA1, MYOM1, RAB27B, TET3, ENPP7, CCL27, NRDE2, SPDL1, CITED2, CYP4F2, DYRK1B, GET1, CTSG, IL10RA, OR2T35, PELI1, CRKL, FOXF1, CLTRN, CD34, RPLP1, NLRP1, EIF2S3B, KCNG4, FBH1, PKIB, PARD6G, HAND1, CYP51A1, PPM1N, PSMC3IP, MPV17, THBS1, VMA22, DPY19L2, UGT8, PCK1, KIF23, DDX43, EPB42, ENO3, VAX1, PAQR8, IGF1, CYB561A3, HDAC6, METTL21C, HIP1, CFAP410, PRNP, SPC25, CCDC88A, FAM168B, DDX11, GUCY2F, EXOC3, TUBB, PIP4K2A, BAIAP3, IFNA4, KIF18B, MLEC, SLC4A11, CGB7, UBE2V2, SORBS1, IL17B, LTF, TTC39C, SLC5A5, RTN4, PTPN11, DAP3, ZC3H12A, LCE1F, EPPK1, TPRN, CDKL5, GRIN2B, TLR6, KIF5A, LEF1, TRMT1, CYREN, MZB1, GNB5, PPWD1, GMFG, RPS23, SLC10A5, RP1L1, PAEP, TERT, ATR, CIB1, SCAMP4, EFNB1, SMAD1, PRKAG1, TRPV3, PIK3R3, IFT25, HNRNPC, DAPP1, PIK3R4, GOLGA4, CDKN1B, DAZ3, GABRE, RHOBTB3, SRCIN1, GNA11, HSF1, CENPB, JKAMP, MIB2, KDM5B, RBX1, XDH, SYT6, MMGT1, NR1H2, DTNBP1, COX5B, GCC2, PRMT1, PIP5K1C, S100A1, DIP2B, C18orf32, SNAI1, CLCC1, GOT1, SNCA, EMILIN2, DNAJB6, RABL3, ERG28, PKD2, CXCL11, SOX4, FRMD6, WNT4, OR2T1, NR1H4, RACK1, RFC3, ICAM5, MECR, FZR1, TRIM46, KCNMB2, PNPLA3, COL8A2, RASGEF1B, DCUN1D4, NCEH1, SIRT1, UHRF2, CSNK2A1, HES6, PHB2, BLID, SFRP2, VHL, SERPINE1, CUL3, EZR, CHMP4A, RAPGEF2, OR1D5, LGALS1, KCNA5, MYLK, SHANK1, RNF220, SEPTIN7, PDE4A, CRY1, SYT12, EGR2, CYB5R3, CDK4, SDE2, FUT1, LMO7, SPRR1A, MGARP, KLRB1, CCR2, E2F7, CDK5R1, HMGB1, INTS9, TCF7L2, ITGA5, TAF8, LGR4, CCDC42, TYMS, PABPN1L, VPS35, STX7, FAM110C, SQSTM1, SSNA1, CDH5, KCNA6, CCNE1, CCT8L2, SPRY2, SMO, SLC6A14, CEBPB, CISH, GNA12, CDKN2D, DVL3, DLG4, HOXD11, CDC42EP5, CNGA4, SECTM1, CTCF, INO80, GSK3A, CXCL9, KCTD13, LGALS9, ELAVL4, HDAC4, RPN2, CDK10, PTGER4, ANGPTL3, RPS3, SMARCA5, RNF183, CXCR4, TENT4A, CASK, SELENON, CDK20, GCNT4, PRPSAP2, CHAMP1, NLRP10, SGCB, MICAL2, DAPK2, HS6ST2, CR1, WLS, FRS2, ZC3H8, RPL5, CAMK2D, ZDHHC12, ERN1, KMT5B, OSCAR, CCL7, UBE2Z, NLGN4Y, ENG, LRPAP1, CSF1R, PLCD3, NGB, BNIP3L, NEDD4L, VIL1, IFNG, PAK2, CFAP100, MPO, CEBPG, NOL10, MAPK14, KREMEN2, ITSN2, KCNJ2, COL2A1, GARIN1A, DPF2, KLF13, HLX, POPDC1, HABP4, PBRM1, CARMIL1, DLX2, PIK3CD, ATG4A, ZNF106, JAK2

Column: peerj-13-20467-s006.xlsx-c5_go_v2023_2_Hs_symbols-Unnamed_209
Genes (814): RNF38, PLK1, XRN1, NKX3-1, GUCA1ANB-GUCA1A, MSX1, DCHS1, NETO1, KLF11, NFKBIZ, CDK5RAP1, CASQ2, NCAPD3, ZDHHC13, CHEK2, RAC1, CYB5R4, DEGS1, LGMN, LHX3, BTK, TNFSF15, PKN1, LILRA5, FRZB, HSPA8, FN1, TTC7B, EPHA4, SHQ1, NSRP1, TRIB1, RELA, HGS, KANK2, ERP29, MYO1C, CCNB2, HIPK2, ZNF592, CD320, STXBP2, PHF23, EIF4G1, TIMP1, DNAJB2, GRK2, FZD5, HSPA1L, DUSP1, DPM1, SLC47A2, CAV2, KIF2B, SF1, SLC6A13, SLC2A2, GRIP2, CRIM1, KMT5C, IFI16, CLEC4M, ZER1, BHLHA15, WAS, VSTM5, HHAT, IRF5, CLASP1, SPN, SRI, CDK5, CRY2, EIF3A, IPPK, CASP10, CENPC, RECQL5, SH2B2, CCDC47, VPS4B, RAB31, SLCO1C1, MMP1, OR4C11, RPGRIP1L, DCTN3, EXD1, C1QBP, IDE, ST8SIA2, TRIP11, MAPK14, EFNB2, RFLNA, RGL3, GUCA1B, DDX23, SRP9, RFC4, SASH3, PYHIN1, CDH5, DTX4, ECT2, BMP8A, CMA1, CD274, IFT27, PNPLA3, CYP51A1, H3C4, HBS1L, LTK, RLF, OR4F16, HAND2, RPS24, KICS2, GPT, COPS7A, PTPN11, LAMA5, IL10RB, KIF5B, KATNAL1, RAMP1, INHBB, ENDOU, MOGS, CEBPB, EPHA6, OSTF1, IDO1, THY1, HMGB1, CASR, NDUFS2, MGLL, MAPKAP1, KCNA4, CXCR2, WEE1, MPV17, PDE6A, DISC1, RPTOR, CCL8, KCNMB4, GSK3B, TCF7L2, FGF22, CNOT3, H4C14, WEE2, MAPK15, CDK11A, IL1A, ATP11B, SMARCA4, H3C1, TMBIM1, PARL, FCER2, SIX1, GABRA5, GRM3, CTNS, CLU, CNGB1, WNT2B, VAX2, MT1G, DCN, CSF2, IGF1, DYRK1B, PHLDB1, DCANP1, GPAM, TBL1X, CRLF2, PCK2, GIGYF2, GRID2, SEC11C, SLC4A2, TGFB1, GRXCR2, BLOC1S1, DFFA, DYRK2, CEACAM6, CTSB, SMOC2, HNMT, NLRP2B, CAMK4, DUT, DGKA, FKBP8, TMED2, SGO2, FABP1, KCNA1, PSENEN, NEUROG2, ATM, IRS2, IMMT, LTF, DUSP6, SIRT2, MYLK, VPS33A, MMRN2, EGR1, HIP1R, TSLIG3A, SMOC1, PIP5KL1, PCID2, SPINT2, RAD50, MLH1, CX3CR1, MKLN1, FKBP1A, HBEGF, KLRC1, FLT3, SLIT2, PIP4K2B, PRODH, COMP, WNT7A, NPSR1, COL3A1, TBL1XR1, PTPN12, TKT, C11orf65, KCNMB1, GPD1, DVL1, ESPN, LGR5, KLHL12, SSNA1, IFNB1, GNAI2, NDUFB5, BMF, SNRPG, TSPO, FAF1, DMTN, PRKRA, NEU1, CYP7A1, CCNK, DCUN1D3, BAK1, FBXL6, PDGFRB, PFDN5, RNF212, DDA1, CIT, PTCH1, DUSP23, CD44, EPYC, SLC16A8, SMARCAD1, ENG, FAT3, KIF4A, RAB21, CDKN1C, FRMPD2, CDH17, ZEB2, MARCKSL1, CNOT9, TNFSF18, MYH3, CDIPT, PNCK, SCN10A, CDHR1, IDO2, PYCARD, SCN11A, LIN28A, EFNA1, INO80B, XCR1, LPIN1, OPN1MW2, PHB2, PIK3C2A, PTDSS1, NDRG4, EIF3CL, SLC16A5, PLA2G6, GAL, STRN, LCE2A, B4GALT3, HEY1, MRPL58, PLCG1, NTF4, PRKACB, MTOR, CCDC32, TAF11L4, MAPKAPK2, ERLIN1, MED11, SPRR1B, ITCH, ZP3, HSP90AA1, PSMD14, NOL11, SLC17A8, CTNNB1, FBXO38, SLC2A10, TGM2, FURIN, JMY, SPDL1, DDX46, EIF4ENIF1, GATA3, HTR2A, DDX3X, FLT1, WNT1, TFRC, COL27A1, RANGRF, CDKN2B, NAGLU, CTSH, RHNO1, ITGAL, UBL4B, SCAP, TUBGCP3, GDI1, HOXA6, CHD5, UGT1A7, SEC24B, CTDNEP1, CDK10, LIG4, SLC25A46, LMOD3, POFUT3, USPL1, PIKFYVE, LMOD1, TMSB4X, VTCN1, GLP1R, CCK, CFAP157, NPM1, CYBA, REST, EXO1, TRIM27, CTNNA2, SYT3, GEMIN8, GPSM2, PCLO, VDAC3, FOXC2, ZEB1, SH3BP5L, TBC1D25, SUCNR1, TRPV2, GRM6, ISY1, KPNA3, TWIST1, CNOT8, MLST8, RAB8B, KCNAB2, TBC1D2, VAPA, ELK1, MPV17L2, FGF13, CDS2, FXYD2, UNC13C, DCTN1, DNASE2B, PTPRC, SCP2, TOR1B, ZBTB16, EPHA2, P2RX3, ANKH, NF1, FOXA1, DBI, PALM, CELF1, FNTA, UBB, MICB, SLC8B1, SYT7, PGRMC1, PPY, PDC, ROCK1, CASS4, CLPB, RPS2, SLC6A15, PPIB, CYP26B1, EMB, KHDC3L, NAGPA, NOXRED1, IHH, KCNC3, LPAR3, CD36, TET1, FITM2, CNTNAP1, GDF2, GARIN1A, PAIP1, HAX1, RSAD2, ZC3H13, FKBP4, SAMD4A, WNT9B, RAB6A, POM121L2, GP5, CCR7, COL16A1, GNB2, RXYLT1, CDK2AP2, MYOM2, RANBP2, NTRK1, DUSP3, SDHD, CRMP1, SS18L1, TBC1D30, IGSF11, SEC61A1, CARMIL2, EIF2B5, RHOB, MYD88, CALML6, LEF1, DAB2, TAF4B, KCNA7, FOXQ1, SLC10A6, LGALS3, GOPC, SENP6, FBXW11, PCDHB5, PI4KA, UCN, PNP, DAG1, DAAM1, CFAP58, TGFBR2, SIPA1, SCNN1G, KBTBD8, TRPV4, NBN, CHMP3, DNAI1, TRIM28, IL27, FBXW7, NLK, KIF20B, PKN2, PLCD4, MKKS, CCDC62, TGFB2, NR1I2, CTIF, FGR, GCGR, NPFFR2, PLA2G3, KAT5, IL21, PAX2, DLL1, CCDC51, CNN3, COX6B1, GARIN1B, CCDC88B, GATAD2B, CYP27B1, PRKAG2, ATRX, SKA1, DMAP1, SH3KBP1, MICU1, TBC1D24, IFNA5, EGR2, NMRK2, MFHAS1, DLX2, MID1, CCL28, RIPK2, PDK2, NT5E, ERC2, SYT2, NEFH, PTPN2, SCAMP5, SRC, GPR6, SOX7, SLC15A3, REG1B, RIPK1, BNIPL, PLA2G10, SLC44A4, HAS3, HDAC5, DLX3, KCNK1, ING3, CLECL1, SYNE1, HRAS, FOXA3, DUSP10, SLC25A14, CD300A, HOXD13, CDC45, HOXA9, CREB3L1, NLRP12, OPA1, FLOT2, GUK1, CASP3, DAPK3, OR2T4, TMEM165, CTCFL, ITPR1, ECD, PIAS4, SEH1L, SELENOS, SOD2, PKD2, UFM1, HS6ST3, MRS2, NOVA1, TRAF6, SNX17, KRT76, HYAL2, PRKAR2A, C1QTNF3, NRCAM, SGCD, GAS1, CCR5, IQCF1, HAMP, G0S2, FGF18, CHRNB2, DCUN1D5, DAZ4, CDKN3, SMG1, PTPRN, P4HA2, PYGL, GNAI1, EGF, OR1E1, S100A14, TRPM1, PHLDB2, UROC1, GPC1, CHEK1, TBCCD1, PLN, PPARA, LGR6, KNSTRN, PQBP1, PIGA, EP400, ZFP36, NPRL2, MSMO1, RAB3IP, EXOSC3, GPER1, LCAT, SREBF1, DOCK10, FUNDC2, LYN, PLCE1, IKBKB, MTMR2, IL6, JMJD6, ISG20, PPP1R11, SYK, PPP1R9B, IL13RA2, SHARPIN, TUB, PKIG, RASL11B, ZC3H12A, SLC17A7, CDO1, TIPARP, EDEM2, CCDC22, KCNH1, MYLK2, ZPBP2, FLNA, TARDBP, FOXF2, PRKACA, CIDEB, PCGF3, CRYL1, SLC6A3, ITGB1, INSR, SMAD3, HNRNPD, UCHL5, HSPA5, CBX5, TPR, IGF2, MESP1, E2F2, IL1R1, GRN, GABRG2, SLC22A14, PML, MMP17, HPS4, ZNF764, GGT5, PTGDS, USP9X, CXCL12, CCNY, IL17D, FIBIN, CACNB3, ENOPH1, ITGA4, SEMA3F, OLFM1, CCDC78, DNAJC17, CXCR5, PCK1, MTX1, RIMOC1, RNF185, KLHL22, PAK2, EIF2AK4, IRX5, KLHL27, KLHL25, RAG1, VILL, TNFSF11, KCNMB3, BPNT2, NRP1, LXN, CXCR4, DCXR, NLN, CDK12, KCNN4, SFTPD, ERCC1, UBQLN1, SHH, PER3, GABRG1, THBS4, DAZ1, CELA1, RBX1, PLSCR3, MAP1B, UBE2W, INPP5D, PSAPL1, FAN1, SNAI2, VIP, THBD, LIPT2, TRIOBP, CHMP4B, NFIB, MUSK, SUPT7L, MEIOC, PLA2G4E, MSLN, NPLOC4, SNAI1, PPP1R14C, CFC1, TEX14, CLIC1, PLEKHG5, DERL3, LRRK2, TRMT10A, VCL, EXOC4, KDR, FOXA2, PPP1CA, CD19, TTC8, SIRT6, SHANK3, NRG1, TFAP2A, OR2T10, PIN1, SLC9A1, SYT6, EIF4A1, MDM2, TBC1D9B, DROSHA, CARD16, PDE8B, SLN, RPE65, MAP4K3, SHB, YAP1, CCL19, PPP5C, LYAR, PTEN, MLC1, NTN1, VAMP2, CD59, NCKAP1L, DHRS7B, IL16, SEC23A, RPL38, HLA-DRB4, NR1H3, SCGN

Column: peerj-13-20467-s006.xlsx-c5_go_v2023_2_Hs_symbols-Unnamed_210
Genes (798): SCN2B, CD14, IL11, DHCR24, GPT2, UMODL1, CEP63, PON1, EIF2B1, CCNB3, DVL2, SGCG, RTN4, GH1, PGR, PLCE1, SYT3, GJC2, CXCR6, VPS33B, SLC19A1, ZDHHC14, SOX9, TOP2A, IFIT2, DUSP16, P2RX4, NNMT, PIGB, SIPA1L1, FGF23, CAV3, NUDT21, CASP4, KLHL31, PINK1, H4C15, DNAAF4, CTTN, TSC1, TIMP2, TULP1, PHLDB2, CARMIL3, CNOT9, EMX1, PDE1B, PECAM1, HPS6, MME, EXOSC5, PPARD, CCL2, ELAVL1, CD63, EPGN, TGFBR3, ST8SIA2, SNAI2, RALA, KCNA2, TYK2, HOXB1, CFAP70, KHDRBS1, CCDC92, MYLK2, CPAP, RPL5, DDX60, GAB2, HCK, SCN11A, GRTP1, UGT8, IPO5, CHMP1A, ZAP70, HOXA7, ITGB1, BAP1, PLD1, SEMA3G, REG3A, OR2T5, NFAT5, EGFR, P4HA3, CRYM, CHFR, SMARCAL1, PDPN, GCK, CNTN1, PAX2, CDNF, ITPA, PLPP3, PTDSS2, SYT4, CDHR3, DMBX1, SPN, SARM1, CLNK, PTPRJ, CBX6, PIK3CA, SOX10, FOXR1, KCNC4, ZFP36L1, FLAD1, ANKRD23, PNPLA2, NFAM1, SOD3, PIP4K2C, CTCF, SYNE2, PIK3C2B, SHCBP1L, CDK1, ERLIN2, LIMD1, UCHL1, CRIPTO, ZC3H11D, CCKAR, SULT4A1, CCDC88A, PCDHB6, ATP1A1, TRIM37, NETO1, IFT43, GTF2H1, CDK3, GPC2, GSK3B, PCNA, POU4F1, SLC16A6, TNF, SSTR4, FGF8, VAMP2, GALR1, TBL2, GIGYF2, TMEM258, EIF3B, MUC2, CNTF, NRP1, TYROBP, GBF1, TAF5, CDK5RAP2, IL2RA, DGKB, CCL3, FOXH1, PKMYT1, HELZ, CEMIP2, CFAP161, UCN, TACC1, GDF7, TEX11, STAP1, OXSR1, COL4A1, SHROOM3, IL4, SAA1, DCTN4, SEC61A2, DBNL, CSH1, CDK5R1, XRN2, MTOR, SP1, LAMP1, TMC8, SLC17A8, MMP10, IL17F, GRIK1, UVRAG, TIAM1, CTSG, PEX13, CDK2AP1, HTR2A, EPC1, FRAT1, LCE2B, GLRA1, IL10, SLC9A1, ERFE, GRM4, CD33, MITF, FANCM, PSMA3, VSX2, STK33, HBA1, ZNF580, LRPPRC, GPR61, GSK3A, LEP, ROBO2, ZKSCAN3, CD300H, FLNA, PLCB1, TUBGCP4, GHSR, KCNH2, CITED1, SLC6A14, HEY2, SLC25A18, POFUT4, NAGLU, GPAT4, DDA1, KLRC2, ZNF655, MAP1B, SERPINE1, POGLUT1, GPLD1, UGT1A8, H3C10, UBE2K, HRG, NR2F2, FICD, PARP1, TSG101, CXCL8, MGLL, MEN1, MGST2, STK11, VEGFA, POPDC1, SIAH1, CCR7, NOL3, CLDN3, AURKA, FCGR1A, SLC6A4, COX7A1, FKBP5, LPL, CCNO, SLC30A8, TRMT10B, DCTN2, FLOT1, ITSN2, SLC4A1, FLCN, NKX2-1, TAF11L6, MYH4, LGR6, E2F7, PPM1A, ERCC4, KPNA4, FRS2, SIRT2, MSX2, EIF2AK2, RASSF9, MYO5A, MAPK10, CASP12, CRLF1, ZFAND2A, NPR1, WNT5A, PLEKHG6, CD46, LRRC15, EYA1, DRC9, NKAP, TWIST1, DELE1, IL18R1, NTSR1, GRXCR1, VAMP7, IL1A, MECP2, SLC25A17, CDK16, LYN, NLRP2, CASR, PDK4, MLYCD, WDPCP, FOXN4, HDAC6, COLQ, SAMD4B, SHISA5, NEDD9, DDX47, PKNOX1, CLASP2, PIAS2, SMAD5, OR1A2, VCPKMT, SRPRA, CNGB1, VPS13B, MAGEA2, RFK, IL21R, LGALS9, RAB7A, OR1E2, KCNMB4, CAMP, GNAZ, EZH2, MAD1L1, HSPA1A, STAR, DAAM2, H3C6, SLC38A9, LAMTOR2, CYP7B1, MAPKAPK3, ZBTB46, USP53, IFI35, KIF22, STN1, SPAST, NDFIP1, PAN2, TRPV4, FOS, MICU2, MT1H, THY1, DDIT3, PLEKHG5, CD44, ZP4, WDR48, CLMN, CNGA3, PDE6B, RARA, GLYR1, PTX3, S1PR1, HLA-F, CEBPD, MYB, MSX1, OR2T11, PHAF1, TGFB1, ITGA8, DBT, RAG2, POLE, CASTOR1, PIK3R1, CTNND2, RAMP2, ENPEP, RILP, KIF4B, NTRK2, DAPL1, BNIP3L, CDK11B, DPM2, PLA2R1, HIPK3, WWP1, SCARB2, MED12, THBS1, PROX1, RASSF10, EED, KBTBD6, SLC6A3, BNIP3, DDX24, DKK1, NR1H4, SHC1, TLR3, MEGF8, INO80C, PPP2R1A, PCGF5, TANK, EPHA7, CFC1B, LHFPL5, WDR1, EGF, CRH, CEACAM1, DRC7, UBE3A, CNGB3, PPP2CA, IL6ST, SYT7, WNT4, NUGGC, DYRK3, FOXB1, PRNP, LMOD2, FOXG1, DAZ2, NEU2, GATA4, KIT, CCDC63, BSG, MAPK3, DLX3, MVD, LINGO2, SEC24A, PTGS2, NCK2, POU4F2, C2, FAF1, FLT4, SOCS2, CRTAM, CTNNA1, L3MBTL1, RECK, SCOC, ITGB3, CLEC5A, DHX36, LACC1, FSHB, MOV10, PPP1R14D, UXT, GET1, GPSM3, SEC23B, FAT3, IL1B, PLCG2, FNDC4, ING4, TCF7L2, DAB2, LY6E, PTPN23, PTPN13, HIF1A, OPA1, SLC17A5, SDS, TUBA1A, CNTNAP2, SMN1, CYB5R5, DZIP3, TRPV3, CDON, DCHS1, COL2A1, SOD2, KCNB1, WRN, PAX8, NPY5R, RAB23, SLC2A13, SMAD3, SESN1, MAPT, SCGB1A1, INF2, RNF186, GPR20, DNAI2, ITGAV, PAFAH1B1, NIPSNAP2, ITGA6, DYRK1A, LDLR, SLC15A4, DOCK11, EIF4E, RPL11, SPI1, NOVA2, NFKBIA, UBQLN2, CDH4, DDB1, RBKS, TFAP2B, PRDX6, MTTP, PRKAR1A, RBBP4, POFUT3, PA2G4, CENPE, B4GALT4, ZYX, FERMT1, IFNA6, LONP1, ZCCHC4, NDUFS3, DYNC2H1, GABRG2, IL17A, ROCK2, TNFSF18, TCHP, CDKN1B, LAMA1, KNL1, HHATL, EIF4A2, THBS3, DDIT4, KCNAB1, CYP26C1, GSTP1, PLK3, BOK, INPP5K, PRKACG, DLX4, NTS, ISG20, SHH, GNB5, CTSL, DTX1, SHROOM2, CPLANE2, ELAVL4, TBC1D3B, ELK3, KCNK10, CCNYL1, SLC45A3, TOR2A, RFC5, TBC1D20, ICAM5, HYAL1, SLC6A18, SYT8, OR4C12, HBB, FEZ1, FBXL2, DNM3, PDLIM2, DAZL, DIP2A, TRDN, CCDC8, DVL1, ICAM1, CTDP1, CTNNA3, SLC12A6, EDEM3, GRIPAP1, RFLNB, BIN1, DYSF, SLC10A7, RHOA, NCAPG, HSPA8, CTSK, JAK1, SMAD4, SMOC2, NCCRP1, RASA1, GP6, PSEN1, PAK4, CDC73, FST, RIPK2, MRPL1, IFNG, EXOC5, OBSCN, KIRREL1, KCNA5, IDH1, SIRT7, MTFMT, MLXIPL, SLC1A3, NLRP3, PLSCR1, KANK1, PIP4P1, CMTM6, JUNB, SC5D, DNMT1, CIB1, HS2ST1, TECPR1, FZD9, TRIB2, EXOSC1, CMPK2, CHMP4A, GABARAP, FAM168B, ERBIN, PRKN, MED28, SCN1B, VPS54, FBXW8, PPP6C, LMO1, IVNS1ABP, EXOC4, CD38, PTPRC, NRP2, DMBT1, NRK, MPV17L, SPP1, NR4A1, RAB37, FBXL7, EFNB3, HLA-DRB5, CAST, ATP11C, MPDU1, ZMPSTE24, CXCL10, PDCD6IP, EVPL, SFN, SNX18, EBI3, DAXX, REV3L, TH, GPC3, KIF5C, OR4F17, SYK, USP17L2, GPD1L, CDS1, RFFL, TPI1, DCN, LLGL1, HDAC9, STAU2, UCP2, MAP2, MMP19, PTGDR2, GCH1, RPS19, EXOSC6, FOXA2, CD74, DUSP10, TBL1XR1, SIRT1, KCNQ1, CCDC38, PIK3CB, CHEK2, CAMK2N1, RNF212B, WNT2, CCNK, PRKG1, LRP2, CEPT1, FUT8, NDUFB6, CD276, MYMK, SOFU1, CYBRD1, UBL5, KRIT1, CRPPA, PRKCD, RNMT, KRAS, GPM6B, RAB6B, GABRA6, MT-ND4, SLC4A4, PTPN22, RPS3, CUL4B, HNRNPA0, COPS7B, PTK2, GFAP, CDK5RAP3, EIF3D, SESN2, EPHB2, GARIN1B, SLC25A31, PIK3C2G, NAB2, RAB44, C1QL4, NAGK, RAD51, KATNAL2, MID1IP1, IQSEC1, RPS25, SPRR2B, IRF7, HNRNPU, FOXC2, PTN, IGF2BP1, FBXO4, IL17D, GABRG3, BLOC1S2, RNF41, SRF, SKA2, IL33R, SIRPA, TIRAP, GUCA1C, SDF4, NALCN, KCNN2, RGL4, SIX2, KIF2C, E2F5, NBL1, SIX1, HDAC1, GARIN4, NSUN2, DAB2IP, KLHL25, LRRTM1, FGF2, CXCR3, HTR2B, CACNB4, TNFSF4
